Paper: PMC7221091 (part 3 of 7)
Gene lists read by software from the paper's tables and supplementary files (Rummagene). Names were converted to human gene symbols, whatever the organism studied; row order is not kept.

Column: mmc6.xlsx-XChromosome-Unnamed_10
Caption: 1, indicating that primed hPSCs harbor an upregulated active X chromosome (Figure 4A and **Table S5**)  Table S5. RPKM of X-Linked and Autosomal Genes Used for X:A Ratio Analysis, Related to Figure 4
Genes (219): TAF9B MORF4L2 LAS1L MAGED1 TCEAL5 PRRG3 FOXO4 SLITRK4 BCAP31 RPL39 IDH3G GSPT2 SMIM10L2A STEEP1 PNMA6A FAM199X COX7B GRIPAP1 MAGEE1 FAM3A ZMYM3 ARMCX3 SEPTIN6 MAGEH1 SAT1 GDPD2 XIAP CCNQ PHF6 RNF113A PLS3 USP11 RTL8B PIM2 FLNA MAGT1 IGBP1 PJA1 MCTS1 PBDC1 PIGA OCRL VMA21 SMARCA1 PDZD4 CCDC120 ARAF SSR4 EMD CETN2 SNX12 ARMCX6 CAPN6 TSPYL2 HEPH NXT2 ERCC6L NSDHL SLC35A2 GPRASP2 ZXDB TCEAL9 CSTF2 EOLA2 MMGT1 GPC4 PRICKLE3 AMER1 PRDX4 SMS SUV39H1 ZNF711 UPF3B RPL36A EBP NKRF PGK1 PDK3 RLIM PGRMC1 SOX3 PRPS2 PABIR2 NDUFA1 NAP1L2 PORCN MAP7D3 MED12 TFE3 HNRNPH2 PLXNA3 RAB39B ZCCHC18 KCND1 UXT HUWE1 BEX3 ARHGAP4 PDZD11 RAP2C G6PD F8A1 OGT RTL8A ARMCX2 CUL4B SLC25A5 PRPS1 SLC38A5 RTL8C UBQLN2 GDI1 PLP1 RTL5 DLG3 TIMM8A SLC10A3 TCEAL8 UBE2A UTP14A RBBP7 SMIM10L2B CRIPTO3 UBL4A ACSL4 PABPC5 TMSB15A NUDT10 PSMD10 TMSB4X NUDT11 MSN NKAP HMGB3 HTATSF1 FAM50A TSR2 TCEAL1 BEX5 ATP6AP1 DKC1 ZNF449 BEX1 SPIN4 TMEM47 THOC2 USP51 SLC7A3 HCFC1 RBMX2 SOWAHD POU3F4 HCCS NDUFB11 STK26 IRS4 ARMCX1 ATP6AP2 LPAR4 SPIN2B GPKOW HDAC6 GRPR TCEAL7 YIPF6 FTSJ1 TIMP1 VBP1 KCNE5 RPL10 LDOC1 BEX2 TCEAL2 PLP2 PRAF2 RBM3 GNL3L GLA PQBP1 L1CAM TRO RBMX AIFM1 ITM2A DCAF12L1 TCEAL4 NAA10 RBM10 GABRQ CCDC22 OTUD5 MAGED2 USP27X IRAK1 NONO CENPVL3 LAMP2 TSPAN6 ZBTB33 FMR1 ZNF275 BEX4 PDHA1 TIMM17B SMIM10 WDR13 PNMA3 HSD17B10 ZIC3 NALF2 APEX2 MID1IP1 ARMCX5 C1GALT1C1 LAGE3 ZDHHC9 ELK1 FUNDC2 SLC6A8

Column: mmc6.xlsx-XChromosome-Unnamed_12
Caption: 1, indicating that primed hPSCs harbor an upregulated active X chromosome (Figure 4A and **Table S5**)  Table S5. RPKM of X-Linked and Autosomal Genes Used for X:A Ratio Analysis, Related to Figure 4
Genes (221): STEEP1 SSR4 ITM2A SEPTIN6 GPKOW PABPC5 SLC10A3 ZIC3 UBE2A BEX2 TCEAL8 NKRF CCDC22 TFE3 ZDHHC9 FLNA USP11 KCND1 PBDC1 HMGB3 NONO SOWAHD SLC35A2 DLG3 UPF3B EBP UTP14A GDI1 RBMX2 C1GALT1C1 MAGEH1 KCNE5 ELK1 PQBP1 PIGA MAGT1 CENPVL3 SLITRK4 TMSB15A DKC1 ZNF711 BEX1 TMSB4X HCFC1 TCEAL4 SMIM10L2B ARHGAP4 DCAF12L1 RBM10 GPC4 MAP7D3 PHF6 ARMCX2 TAFAZZIN NKAP NSDHL SMIM10 TSPAN6 ATP6AP1 HUWE1 PDHA1 NALF2 SNX12 G6PD ACSL4 THOC2 PABIR2 RBBP7 GPRASP2 GRIPAP1 ZBTB33 COX7B TSR2 FUNDC2 BEX3 RNF113A FMR1 LPAR4 MAGEB17 MMGT1 FOXO4 POU3F4 OCRL CUL4B ARMCX6 YIPF6 VMA21 BEX5 HCCS APEX2 NAP1L2 RAB39B PIM2 ARMCX1 MAGEE1 ARMCX3 ATRX PGK1 USP51 PLS3 GNL3L MED12 RPL39 PRPS2 PDK3 SPIN2B PJA1 GRPR PSMD10 GSPT2 PLP1 SLC7A3 UXT TCEAL2 AIFM1 HAPSTR2 SMARCA1 MAGED2 NDUFB11 RPL10 PRRG3 SUV39H1 RTL5 IRAK1 TIMP1 PRDX4 RAP2C VBP1 PORCN ZNF275 TAF9B RTL8B NDUFA1 RPL36A GDPD2 CRIPTO3 SOX3 CSTF2 RTL8C TRO SMS MORF4L2 PRAF2 AMER1 NAA10 TCEAL7 ZCCHC18 TIMM8A LDOC1 LAMP2 ZNF449 IRS4 PDZD4 HNRNPH2 HTATSF1 RBMX WDR13 MAGED1 PGRMC1 CCDC120 FAM50A IGBP1 EOLA2 TIMM17B HDAC6 ZMYM3 GLA FAM199X ATP6AP2 NUDT11 OGT PLP2 HSD17B10 CCNQ CETN2 PRPS1 MSN LAS1L IDH3G FTSJ1 SAT1 NXT2 UBQLN2 GABRQ USP27X MID1IP1 SMIM10L2A FAM3A ARMCX5 RBM3 ERCC6L BCAP31 PLXNA3 APLN TMEM47 RLIM MCTS1 RTL8A TCEAL5 PNMA3 SLC6A8 TCEAL1 UBL4A STK26 ZXDB XIAP SPIN4 SLC38A5 TCEAL9 L1CAM EMD HEPH TSPYL2 NUDT10 PDZD11 OTUD5 BEX4 PRICKLE3 LAGE3 ARAF SLC25A5

Column: mmc6.xlsx-XChromosome-Unnamed_13
Caption: 1, indicating that primed hPSCs harbor an upregulated active X chromosome (Figure 4A and **Table S5**)  Table S5. RPKM of X-Linked and Autosomal Genes Used for X:A Ratio Analysis, Related to Figure 4
Genes (220): ZXDB UBQLN2 ZNF449 TSR2 ATP6AP1 SLC7A3 SLC35A2 NKAP ARMCX6 HTATSF1 OGT RBMX2 SOWAHD ACSL4 BEX4 PGRMC1 TSPAN6 MAGT1 UTP14A APLN NALF2 PRDX4 LAS1L PRAF2 IRAK1 RLIM TIMM8A GSPT2 SMIM10L2A TCEAL9 PIM2 F8A1 KCNE5 PRPS1 NKRF ATRX RNF113A PLS3 APEX2 DKC1 TMSB4X RAB39B ZIC3 GPC4 FTSJ1 SPIN2B MED12 ITM2A G6PD USP27X GLA PGK1 VMA21 NONO SPIN4 TFE3 BCAP31 GABRQ PNMA3 PBDC1 HUWE1 OTUD5 RBMX FAM50A ZCCHC18 PLP2 MAGED1 OCRL CETN2 PDHA1 PQBP1 SLC38A5 MMGT1 CCDC22 HMGB3 BEX5 PDK3 NUDT10 PABIR2 NAA10 TAF9B SMS AMER1 RBM3 ARMCX1 ERCC6L SLITRK4 USP11 PLP1 C1GALT1C1 HSD17B10 MSN GRIPAP1 TMSB15A FUNDC2 NSDHL L1CAM FOXO4 NUDT11 ARMCX2 ARMCX3 SLC10A3 ARHGAP4 RTL8B COX7B SMARCA1 UXT KCND1 LAGE3 THOC2 HEPH ELK1 PRRG3 PORCN SAT1 EMD USP51 TCEAL4 RBBP7 HNRNPH2 TSPYL2 ZMYM3 SOX3 YIPF6 TRO HDAC6 RAP2C MCTS1 TMEM47 WDR13 GNL3L ARMCX5 ZNF275 RBM10 STK26 BEX1 EBP GPRASP2 FMR1 RPL10 BEX3 PDZD4 MAGED2 TCEAL5 SMIM10L2B UBL4A MAGEB17 PHF6 PJA1 PLXNA3 CENPVL3 GDI1 MAGEE1 ZNF711 MID1IP1 TIMM17B SMIM10 DLG3 SSR4 NXT2 ZDHHC9 BEX2 PDZD11 VBP1 POU3F4 LAMP2 TCEAL2 TCEAL1 PRPS2 MAGEH1 DCAF12L1 FAM3A CCNQ TCEAL8 SUV39H1 SEPTIN6 RPL39 CUL4B CSTF2 PIGA STEEP1 PRICKLE3 TIMP1 IGBP1 XIAP RTL5 GDPD2 CRIPTO3 IRS4 EOLA2 RPL36A IDH3G ZBTB33 FAM199X TCEAL7 MORF4L2 ARAF HCCS UBE2A HCFC1 SLC25A5 ATP6AP2 PABPC5 NDUFA1 PSMD10 CCDC120 SLC6A8 FLNA AIFM1 UPF3B NDUFB11 RTL8A SNX12 LPAR4 RTL8C NAP1L2 LDOC1 MAP7D3 GPKOW GRPR

Column: mmc6.xlsx-XChromosome-Unnamed_15
Caption: 1, indicating that primed hPSCs harbor an upregulated active X chromosome (Figure 4A and **Table S5**)  Table S5. RPKM of X-Linked and Autosomal Genes Used for X:A Ratio Analysis, Related to Figure 4
Genes (220): PBDC1 NALF2 LAMP2 GRPR HMGB3 CUL4B NAP1L2 FUNDC2 MORF4L2 CSTF2 SLC10A3 SNX12 ARMCX6 NAA10 NKAP PRPS2 RNF113A BEX5 ACSL4 PDZD4 APEX2 TSPYL2 TMEM47 ZXDB ARMCX5 LDOC1 HAPSTR2 ARMCX3 SMARCA1 CETN2 MAGED2 EMD LAGE3 POU3F4 TCEAL7 TIMP1 SOWAHD CENPVL3 ZCCHC18 MCTS1 USP51 STEEP1 SLITRK4 FOXO4 CRIPTO3 RTL5 TSR2 WDR13 THOC2 HTATSF1 IGBP1 ATP6AP2 SAT1 TRO DCAF12L1 ZDHHC9 GRIPAP1 TIMM17B TIMM8A APLN VMA21 NUDT11 NDUFB11 TSPAN6 UPF3B FAM199X HCFC1 MMGT1 SSR4 SLC35A2 KCND1 TCEAL4 UXT STK26 NXT2 RAB39B UBE2A IDH3G TMSB15A PRPS1 PSMD10 FMR1 SOX3 TAF9B PLP2 FLNA LPAR4 GABRQ RPL39 SMIM10L2B ELK1 NSDHL PJA1 PABIR2 TFE3 MSN YIPF6 OCRL ARAF ZNF449 RPL36A RPL10 PORCN GDPD2 USP27X NONO SLC25A5 AMER1 PLXNA3 TCEAL8 GPC4 UBQLN2 DLG3 PNMA6A ITM2A SLC7A3 ARMCX2 CCNQ BEX1 HUWE1 CCDC120 MAP7D3 LAS1L MAGT1 G6PD ZBTB33 TMSB4X PGK1 OTUD5 TCEAL9 RTL8C PIGA PDHA1 PHF6 BEX2 RBMX USP11 NUDT10 AIFM1 MAGEH1 EOLA2 MED12 ATP6AP1 RAP2C EBP IRS4 GSPT2 PLS3 RLIM ATRX CCDC22 HSD17B10 IRAK1 SPIN4 GPKOW PGRMC1 UBL4A NKRF FAM50A L1CAM ZIC3 ARHGAP4 DKC1 FTSJ1 TAFAZZIN BEX3 ZNF711 ZMYM3 SMIM10 UTP14A RTL8A HEPH COX7B SEPTIN6 GNL3L SLC6A8 TCEAL5 HNRNPH2 XIAP SMIM10L2A FAM3A MAGEE1 PNMA3 MID1IP1 PQBP1 PLP1 NDUFA1 MAGED1 RBBP7 BCAP31 RBM3 RBMX2 GPRASP2 C1GALT1C1 TCEAL1 SMS PDK3 TCEAL2 PIM2 SLC38A5 ERCC6L ARMCX1 VBP1 OGT PABPC5 PRDX4 HDAC6 PDZD11 RTL8B RBM10 ZNF275 GLA BEX4 SUV39H1 PRAF2 PRRG3 KCNE5 HCCS GDI1 SPIN2B

Column: mmc6.xlsx-XChromosome-Unnamed_16
Caption: 1, indicating that primed hPSCs harbor an upregulated active X chromosome (Figure 4A and **Table S5**)  Table S5. RPKM of X-Linked and Autosomal Genes Used for X:A Ratio Analysis, Related to Figure 4
Genes (219): SOX3 RPL36A GSPT2 SNX12 BEX5 GPRASP2 NUDT10 TIMM17B RTL8A TCEAL7 TCEAL4 STEEP1 VMA21 LAGE3 ARHGAP4 UXT BEX2 BEX3 ARMCX6 PHF6 HCCS SPIN4 MAGT1 TSR2 GRPR TIMM8A PIM2 GNL3L SLC7A3 PDK3 MAGED1 FTSJ1 KCNE5 USP27X RLIM PSMD10 IDH3G SAT1 PRDX4 MORF4L2 MID1IP1 PRPS2 APLN ZNF711 ARMCX1 ERCC6L LAS1L PRPS1 NAP1L2 ZNF275 FLNA RPL10 PLS3 EOLA2 CENPVL3 PGRMC1 FAM3A CUL4B ZCCHC18 NKAP GABRQ PDZD11 UPF3B GRIPAP1 FMR1 SLC38A5 DKC1 IRAK1 UBL4A MSN OCRL HCFC1 F8A1 RBM10 ITM2A PIGA SLC6A8 ZBTB33 NSDHL TSPYL2 IRS4 MAP7D3 HEPH TAF9B NDUFA1 SEPTIN6 SSR4 TRO CCDC120 ACSL4 PGK1 EMD TIMP1 NONO RPL39 HNRNPH2 PJA1 ZIC3 ELK1 TCEAL5 DLG3 FAM199X ARAF IGBP1 CRIPTO3 UTP14A NAA10 MCTS1 PBDC1 PRRG3 RNF113A ZMYM3 MAGEE1 PRAF2 XIAP DCAF12L1 LPAR4 ZNF449 RBMX2 FUNDC2 AMER1 SUV39H1 NXT2 HSD17B10 PDZD4 HTATSF1 SMIM10L2A NALF2 STK26 VBP1 ATRX TCEAL2 TCEAL8 ARMCX3 BCAP31 LAMP2 GDI1 ARMCX2 PABPC5 COX7B APEX2 PQBP1 CCDC22 TMEM47 SLITRK4 ZXDB KCND1 BEX4 CCNQ CSTF2 PABIR2 TCEAL1 FAM50A SLC35A2 RAB39B GLA NUDT11 C1GALT1C1 UBQLN2 SMARCA1 POU3F4 WDR13 CETN2 ARMCX5 UBE2A MAGEH1 SMIM10 OTUD5 MMGT1 PNMA3 PDHA1 PLP1 PLP2 TMSB15A GPC4 PLXNA3 HUWE1 ZDHHC9 USP11 SMS RAP2C YIPF6 USP51 HDAC6 ATP6AP2 OGT RTL8B TCEAL9 RBBP7 NKRF NDUFB11 RTL5 HMGB3 SOWAHD THOC2 RTL8C RBMX LDOC1 MAGED2 SLC10A3 TMSB4X TSPAN6 RBM3 TFE3 ATP6AP1 AIFM1 SMIM10L2B PORCN MED12 EBP G6PD BEX1 GPKOW GDPD2 SPIN2B SLC25A5 L1CAM FOXO4 PNMA6A

Column: mmc6.xlsx-XChromosome-Unnamed_18
Caption: 1, indicating that primed hPSCs harbor an upregulated active X chromosome (Figure 4A and **Table S5**)  Table S5. RPKM of X-Linked and Autosomal Genes Used for X:A Ratio Analysis, Related to Figure 4
Genes (217): PLXNA3 BEX3 XIAP HNRNPH2 SAT1 MMGT1 RTL8C RAB39B PORCN GSPT2 LAMP2 C1GALT1C1 OCRL HEPH RBMX2 TCEAL2 PNMA3 CETN2 GPRASP2 WDR45 MAGEE1 GLA UXT TSPYL2 ZXDB SLC7A3 TCEAL4 NUDT10 SNX12 SUV39H1 VMA21 RTL5 PRDX4 GRIPAP1 RPL10 MORF4L2 PDZD4 HCFC1 EFNB1 EBP RTL8A TFE3 ZCCHC12 GPR173 STK26 ARMCX2 PDHA1 EMD IDH3G DLG3 SMIM10L2B PBDC1 L1CAM SOX3 SLC38A5 OTUD5 GPR50 UBL4A ERCC6L ELK1 TSPAN6 RTL8B ZNF185 SMIM10L2A NALF2 G6PD NXT2 RAP2C TSR2 CAPN6 LAS1L APEX2 NDUFA1 SOWAHD TIMM8A BCOR THOC2 PSMD10 HCCS ZDHHC9 GPRASP1 FAM3A RPL39 RPL36A MED12 IGBP1 ZBTB33 SLC6A8 ZNF449 RBM10 CRIPTO3 ARMCX3 PNMA6A PLS3 RBM3 SLC25A5 PGK1 MAGT1 PJA1 TCEAL9 PGRMC1 HMGB3 TMSB4X KCND1 FAM199X TAF9B TRO MAGED1 PRAF2 UPF3B TMSB15A NUDT11 IRS4 SMARCA1 CCDC22 PRICKLE3 SLC35A2 DNASE1L1 UBE2A FAM50A ARMCX1 GNL3L ARHGAP4 TIMP1 SPIN4 MAGEH1 PRRG3 MSN TIMM17B USP27X PRPS1 ZCCHC18 CENPVL3 BEX1 VBP1 ATP6AP1 MAP7D3 IRAK1 RBMX USP51 GPC3 FMR1 HDAC6 HUWE1 ZMYM3 AMER1 WDR13 SMS WWC3 YIPF6 NONO UBQLN2 FTSJ1 MAGED2 MCTS1 ATP6AP2 BEX5 NAP1L2 TAFAZZIN NAA10 NLGN3 KCNE5 HTATSF1 CUL4B AIFM1 BCAP31 UTP14A PQBP1 FOXO4 PLP1 TMEM47 MID1IP1 ZNF711 CSTF2 ZNF275 FLNA ARAF RBBP7 SPIN2B EOLA2 PRPS2 PDZD11 SSR4 COX7B ZIC3 ARMCX6 HSD17B10 BEX2 CCDC120 GDI1 LPAR4 USP11 PABIR2 SLC10A3 TCEAL7 TCEAL1 ARMCX5 FGD1 NDUFB11 DKC1 OGT BEX4 GDPD2 LDOC1 RNF113A PHF6 PLP2 TCEAL8 GPKOW DCAF12L1 GPC4 RLIM LAGE3 CCDC160 FHL1 PNCK PIM2

Column: mmc6.xlsx-XChromosome-Unnamed_19
Caption: 1, indicating that primed hPSCs harbor an upregulated active X chromosome (Figure 4A and **Table S5**)  Table S5. RPKM of X-Linked and Autosomal Genes Used for X:A Ratio Analysis, Related to Figure 4
Genes (216): BEX5 USP27X STK26 SNX12 NAA10 CETN2 ZXDB TAF9B GPKOW EMD TSPYL2 LDOC1 PSMD10 C1GALT1C1 ZCCHC18 HCCS SLC38A5 PLP2 ERCC6L EBP CUL4B RAB39B HTATSF1 ZMYM3 RBMX2 GRIPAP1 TIMM17B HNRNPH2 PRPS1 UBL4A AIFM1 RPL36A OCRL NONO ARMCX3 EFNB1 PBDC1 PIM2 FAM50A HDAC6 VBP1 TRO FLNA AMER1 IRAK1 TIMP1 MAGED2 BCOR HEPH MSN PQBP1 CENPVL3 SMIM10L2B ARMCX1 ZIC3 COX7B HSD17B10 HCFC1 CCDC120 OTUD5 MAGED1 SLC6A8 FAM3A YIPF6 CRIPTO3 L1CAM PJA1 GPRASP1 ARAF GDPD2 PRPS2 ATP6AP1 GPC3 BEX4 TSR2 PGK1 GDI1 PDZD11 MAGT1 ZCCHC12 USP11 DKC1 SLC10A3 GSPT2 GNL3L HMGB3 CCDC160 UXT ZNF275 IRS4 TMEM47 PRICKLE3 PORCN NLGN3 SOWAHD FTSJ1 DCAF12L1 DLG3 PLXNA3 SLC35A2 MED12 PDZD4 NDUFB11 ARMCX6 BCAP31 MID1IP1 TIMM8A SUV39H1 ZBTB33 DNASE1L1 GPR173 GLA HUWE1 RBBP7 MORF4L2 RAP2C IGBP1 KCND1 FMR1 TMSB15A FOXO4 TFE3 NUDT11 ATP6AP2 NALF2 ELK1 SOX3 RTL8B TMSB4X FAM199X RBMX G6PD XIAP WWC3 GPC4 SPIN4 LPAR4 ZNF449 NDUFA1 BEX2 TCEAL8 PDHA1 RLIM OGT TSPAN6 RNF113A LAGE3 USP51 PRAF2 SMS NUDT10 ARMCX2 FGD1 UTP14A PABIR2 SMIM10L2A NXT2 ZNF185 MCTS1 BEX3 SAT1 EOLA2 CSTF2 CCDC22 RPL39 UBQLN2 SLC25A5 PHF6 ZNF711 ZDHHC9 TCEAL7 GPR50 PNMA3 MAP7D3 VMA21 APEX2 RTL5 TCEAL1 TCEAL2 ARHGAP4 GPRASP2 WDR45 PRRG3 SPIN2B NAP1L2 RTL8A TCEAL9 UBE2A RTL8C SSR4 CAPN6 ARMCX5 MMGT1 MAGEH1 BEX1 LAMP2 PLS3 WDR13 PLP1 PRDX4 PNMA6A RBM10 RPL10 LAS1L RBM3 IDH3G UPF3B PNCK KCNE5 TCEAL4 THOC2 FHL1 MAGEE1 SLC7A3 PGRMC1 SMARCA1

Column: mmc6.xlsx-XChromosome-Unnamed_21
Caption: 1, indicating that primed hPSCs harbor an upregulated active X chromosome (Figure 4A and **Table S5**)  Table S5. RPKM of X-Linked and Autosomal Genes Used for X:A Ratio Analysis, Related to Figure 4
Genes (219): ETDC BEX5 MCTS1 ARMCX6 RTL5 HDAC6 ZCCHC12 PRICKLE3 ATP6AP1 USP11 GDPD2 UBE2A GNL3L CCDC22 ARMCX1 PQBP1 APEX2 DNASE1L1 ZNF711 BEX2 NDUFA1 SOWAHD SMARCA1 NUDT11 MID1IP1 HMGB3 PLS3 SMIM10L2A TAF9B ZIC3 SOX3 MED12 USP27X AMER1 EFNB1 BEX3 CETN2 ZNF275 FTSJ1 ARHGAP4 TIMP1 MSN PBDC1 LDOC1 TCEAL4 RBM10 PGRMC1 FAM199X HSD17B10 WWC3 PIM2 COX7B SSR4 NONO ZNF185 HEPH CAPN6 FAM50A OGT RLIM NKRF ZCCHC18 CRIPTO3 L1CAM FAM3A GPKOW RTL8B PJA1 ARMCX3 GPRASP1 FGD1 RAP2C NAA10 VMA21 PLP1 PRAF2 MAGEE1 KCNE5 MMGT1 GPRASP2 UPF3B HCFC1 RTL8C PRDX4 IRAK1 SMIM10L2B SPIN4 MAGT1 ATP6AP2 BEX4 BCOR TSPYL2 CSTF2 PDZD11 TSPAN6 NLGN3 THOC2 PDHA1 DLG3 ARMCX2 GDI1 FHL1 ZMYM3 HNRNPH2 FMR1 TCEAL2 LAMP2 TMSB15A FOXO4 NXT2 MAGEH1 SLC7A3 USP51 PRPS1 WDR13 IDH3G IGBP1 YIPF6 CENPVL3 AIFM1 NUDT10 ELK1 RAB39B MAGED2 SNX12 LAS1L DKC1 SUV39H1 CCDC160 RPL10 PGK1 TMEM47 RBMX2 TAFAZZIN GSPT2 IRS4 PRPS2 RNF113A OTUD5 UTP14A SAT1 HTATSF1 SMS NAP1L2 PORCN G6PD SLC10A3 TIMM8A TCEAL7 CUL4B TCEAL8 MORF4L2 BCAP31 RBBP7 ERCC6L RBM3 SLC25A5 ARMCX5 NALF2 TFE3 PLP2 SLC35A2 FLNA VBP1 TMSB4X OCRL PLXNA3 PNMA6A CCDC120 UBL4A TCEAL9 SLC6A8 ZDHHC9 ZBTB33 PRRG3 DCAF12L1 MAGED1 GPR50 GRIPAP1 ZNF449 PDZD4 RPL39 PABIR2 PNCK TSR2 LAGE3 GPC3 HAPSTR2 SPIN2B TIMM17B UXT EBP TRO RTL8A RPL36A HCCS GLA GPC4 TCEAL1 XIAP PHF6 EMD PNMA3 PSMD10 LPAR4 GPR173 RBMX KCND1 ARAF EOLA2 SLC38A5 HUWE1 SMIM10 BEX1 STK26 NDUFB11 ZXDB C1GALT1C1 UBQLN2

Column: mmc6.xlsx-XChromosome-Unnamed_22
Caption: 1, indicating that primed hPSCs harbor an upregulated active X chromosome (Figure 4A and **Table S5**)  Table S5. RPKM of X-Linked and Autosomal Genes Used for X:A Ratio Analysis, Related to Figure 4
Genes (217): NXT2 C1GALT1C1 TMEM47 SLC35A2 FMR1 MAGEE1 SLC6A8 FTSJ1 TCEAL1 HEPH PHF6 TIMM17B SMARCA1 CSTF2 UTP14A TRO AIFM1 LDOC1 OGT ARHGAP4 DCAF12L1 SLC25A5 ZNF711 USP11 MSN CUL4B VMA21 RBMX MCTS1 PJA1 ZXDB SPIN2B FLNA PLXNA3 WDR13 LAS1L PGRMC1 VBP1 SLC10A3 OCRL PRDX4 PNMA6A PORCN NDUFA1 PNCK ARMCX6 MORF4L2 SSR4 SLC7A3 ZCCHC18 ARMCX3 RBM3 ZIC3 HCFC1 HCCS GPRASP2 RTL8C CENPVL3 SLC38A5 NLGN3 RLIM TAF9B FOXO4 USP27X FGD1 FAM3A ZMYM3 ZBTB33 HNRNPH2 TSR2 NDUFB11 RBBP7 EMD RTL8B G6PD PRRG3 PABIR2 UXT RPL36A ZDHHC9 TCEAL7 PBDC1 STK26 BEX5 DNASE1L1 ZCCHC12 TMSB15A ELK1 GNL3L BCAP31 NAA10 SNX12 TSPYL2 SMIM10 HMGB3 L1CAM BEX1 BCOR RPL10 CETN2 CRIPTO3 ARMCX5 TSPAN6 MAGEH1 NAP1L2 SPIN4 PSMD10 OTUD5 FAM199X WWC3 MED12 RBM10 GDI1 HSD17B10 KCNE5 GRIPAP1 SAT1 UBE2A DLG3 GPC3 NKRF IRAK1 EFNB1 THOC2 RTL5 USP51 TCEAL9 GSPT2 ETDC BEX4 GLA EBP ATP6AP2 ARAF KCND1 SOX3 DKC1 LAMP2 PIM2 NUDT11 PQBP1 MMGT1 YIPF6 PDHA1 XIAP ZNF185 HUWE1 BEX3 PLP1 TMSB4X PDZD11 SMIM10L2B PLS3 NONO CAPN6 HDAC6 LAGE3 TFE3 SMIM10L2A RPL39 TCEAL8 ARMCX1 MAGED2 PLP2 GPKOW ERCC6L COX7B CCDC120 RTL8A GPRASP1 PRPS1 SMS ARMCX2 ZNF449 SOWAHD TIMM8A PRAF2 RAB39B PRICKLE3 UBL4A APEX2 NALF2 MAGED1 CCDC160 GDPD2 TIMP1 PDZD4 PRPS2 HTATSF1 TCEAL4 MAGT1 IDH3G GPR50 PNMA3 GPC4 ATP6AP1 FAM50A BEX2 MID1IP1 GPR173 RAP2C IRS4 UBQLN2 RBMX2 CCDC22 EOLA2 NUDT10 AMER1 LPAR4 ZNF275 RNF113A PGK1 SUV39H1 TCEAL2 UPF3B IGBP1 FHL1

Column: mmc6.xlsx-XChromosome-Unnamed_24
Caption: 1, indicating that primed hPSCs harbor an upregulated active X chromosome (Figure 4A and **Table S5**)  Table S5. RPKM of X-Linked and Autosomal Genes Used for X:A Ratio Analysis, Related to Figure 4
Genes (150): TAF9B PDZD4 TCEAL4 ZNF711 RLIM GPC4 TIMP1 TMSB15A ARMCX6 DLG3 GPKOW LDOC1 HNRNPH2 IDH3G C1GALT1C1 RPL10 FLNA TSPAN6 TMEM47 MORF4L2 DKC1 RBBP7 RBMX ITM2A RAB39B GPRASP2 IGBP1 ZXDB PDHA1 BEX1 RBM10 PDZD11 BCAP31 NUDT10 VMA21 UBL4A GDI1 ZBTB33 SAT1 HTATSF1 PBDC1 FOXO4 SSR4 MED12 SLC7A3 XIAP ATP6AP2 APEX2 PJA1 FAM50A RTL8A GRIPAP1 NXT2 TRO MID1IP1 ARMCX2 YIPF6 RPL39 TCEAL9 MSN EBP USP27X MAGED2 GLA PSMD10 RAP2C SOX3 LAMP2 SLC25A5 EMD UBE2A MAGEH1 ARAF OGT HMGB3 UPF3B SMARCA1 PRPS1 SNX12 TSPYL2 NONO BEX2 UXT IRAK1 SLC6A8 ZMYM3 RBMX2 FMR1 SPIN4 COX7B CETN2 PLS3 TIMM17B PHF6 STK26 TCEAL7 FTSJ1 SLITRK4 LAS1L TMSB4X BEX3 TIMM8A RPL36A MMGT1 LAGE3 USP51 ELK1 MAGEE1 LPAR4 ERCC6L ATP6AP1 UBQLN2 HCFC1 NAP1L2 USP11 NDUFB11 TFE3 VBP1 ZIC3 PRDX4 BEX4 NAA10 SMS TCEAL8 SMIM10 PQBP1 HUWE1 RBM3 G6PD ARMCX3 GNL3L HSD17B10 CUL4B GSPT2 FAM199X IRS4 ARMCX5 PGRMC1 RNF113A PIM2 THOC2 ACSL4 NDUFA1 PLP1 ARMCX1 BEX5 TSR2 RTL8C NUDT11 MAP7D3

Column: mmc6.xlsx-XChromosome-Unnamed_25
Caption: 1, indicating that primed hPSCs harbor an upregulated active X chromosome (Figure 4A and **Table S5**)  Table S5. RPKM of X-Linked and Autosomal Genes Used for X:A Ratio Analysis, Related to Figure 4
Genes (151): F8A1 YIPF6 SLITRK4 C1GALT1C1 RAP2C EMD MORF4L2 IGBP1 XIAP TMSB15A BEX4 SNX12 MAGEE1 CUL4B UBL4A BEX5 ZBTB33 ARMCX5 ATP6AP2 TCEAL7 ARMCX1 MID1IP1 RAB39B IRAK1 MAGED2 SLC6A8 HTATSF1 VBP1 RPL36A NUDT10 LDOC1 PDHA1 ACSL4 RBM10 NAA10 THOC2 TIMP1 NXT2 ITM2A STK26 MAGEH1 SMS PIM2 EBP UBQLN2 TCEAL9 GPKOW MAP7D3 TMEM47 FOXO4 VMA21 PRDX4 TMSB4X RLIM ERCC6L ZIC3 GPRASP2 OGT BEX3 BEX1 CETN2 SMIM10 RNF113A PGRMC1 HMGB3 IRS4 PDZD4 SLC7A3 RBM3 MED12 PLS3 NDUFA1 RBMX2 LAGE3 HNRNPH2 TSPAN6 HUWE1 ARAF RBMX LAMP2 ZNF711 FMR1 GRIPAP1 ARMCX3 RTL8A PBDC1 MMGT1 IDH3G PHF6 TSR2 GDI1 TRO ZXDB ATP6AP1 NONO SAT1 RBBP7 ELK1 USP11 FLNA USP51 TFE3 DKC1 MSN HSD17B10 NAP1L2 SSR4 PDZD11 PRPS1 GNL3L SMARCA1 RPL39 PQBP1 HCFC1 GPC4 PSMD10 SLC25A5 UBE2A PLP1 TCEAL4 TSPYL2 UXT NUDT11 BCAP31 UPF3B FAM50A RTL8C FAM199X TAF9B PJA1 SPIN4 LAS1L TIMM17B DLG3 ARMCX6 G6PD NDUFB11 GSPT2 ZMYM3 APEX2 GLA SOX3 TCEAL8 TIMM8A USP27X RPL10 BEX2 ARMCX2 COX7B LPAR4 FTSJ1

Column: mmc6.xlsx-XChromosome-Unnamed_27
Caption: 1, indicating that primed hPSCs harbor an upregulated active X chromosome (Figure 4A and **Table S5**)  Table S5. RPKM of X-Linked and Autosomal Genes Used for X:A Ratio Analysis, Related to Figure 4
Genes (150): RLIM PLS3 MID1IP1 TIMP1 MAGEH1 SNX12 USP27X ZBTB33 ARAF GNL3L HCCS HSD17B10 NUDT10 MED12 VBP1 PRDX4 TSPAN6 BEX5 NXT2 NAP1L2 MAGEE1 NKRF PGRMC1 TCEAL9 DLG3 COX7B TSR2 NDUFA1 GSPT2 FOXO4 RPL36A GLA MSN PDHA1 GPKOW USP11 IDH3G RBMX CUL4B FMR1 ZNF711 SMARCA1 LAMP2 HUWE1 TFE3 VMA21 PDZD4 TMSB15A TCEAL8 ARMCX3 PHF6 RPL10 MMGT1 SLC7A3 GDI1 SLC25A5 CETN2 AMER1 UBL4A YIPF6 PRPS1 SSR4 DKC1 RTL8A ZMYM3 SLITRK4 PLP1 STK26 GPRASP2 RAP2C TAF9B RTL8C NAA10 TMSB4X NKAP EBP MAP7D3 ARMCX5 ERCC6L EMD LPAR4 PJA1 FLNA STEEP1 BEX4 HNRNPH2 NUDT11 SMS RPL39 TMEM47 RNF113A ARMCX6 SOX3 UXT FAM199X RBBP7 SPIN4 PDZD11 HMGB3 NDUFB11 LDOC1 UBE2A ITM2A BCAP31 ZIC3 RBMX2 IGBP1 BEX1 PSMD10 XIAP NONO USP51 FTSJ1 ATP6AP2 IRS4 PIM2 TCEAL7 BEX2 HCFC1 APEX2 FAM50A MORF4L2 UBQLN2 SAT1 RBM3 PBDC1 LAGE3 ZXDB TIMM8A TSPYL2 SLC6A8 TRO RBM10 MAGED2 ARMCX1 SMIM10 HTATSF1 ARMCX2 IRAK1 C1GALT1C1 BEX3 TCEAL4 GRIPAP1 RAB39B PQBP1 TIMM17B OGT ACSL4 THOC2 LAS1L

Column: mmc6.xlsx-XChromosome-Unnamed_28
Caption: 1, indicating that primed hPSCs harbor an upregulated active X chromosome (Figure 4A and **Table S5**)  Table S5. RPKM of X-Linked and Autosomal Genes Used for X:A Ratio Analysis, Related to Figure 4
Genes (151): LAMP2 RBMX2 NUDT11 THOC2 TCEAL9 MSN HSD17B10 ARMCX2 ARMCX1 MORF4L2 LAGE3 ACSL4 HMGB3 TIMP1 TFE3 NAA10 BCAP31 RPL36A SMS PBDC1 TAF9B PRDX4 BEX2 F8A1 PQBP1 MAGEH1 SOX3 TCEAL4 MAP7D3 NDUFB11 BEX4 FLNA RBM3 PJA1 MAGEE1 MAGED2 MMGT1 BEX5 IRAK1 SNX12 YIPF6 RBM10 TIMM8A UBE2A NXT2 FTSJ1 PLS3 ARAF PGRMC1 FAM50A FMR1 GPRASP2 GLA IGBP1 PSMD10 UBL4A TMSB15A NDUFA1 LPAR4 LDOC1 EBP STEEP1 RBBP7 NKAP NAP1L2 FOXO4 UXT SSR4 UBQLN2 PHF6 PLP1 FAM199X GNL3L ZMYM3 GSPT2 ERCC6L SLC6A8 RAB39B PRPS1 RLIM USP11 ZBTB33 TSPYL2 HNRNPH2 BEX3 SLITRK4 HTATSF1 BEX1 VBP1 TSR2 EMD SLC25A5 ARMCX6 C1GALT1C1 ARMCX3 RBMX STK26 PDZD11 ZIC3 GPKOW TMSB4X RAP2C PDHA1 TMEM47 COX7B NONO OGT TSPAN6 SMIM10 IRS4 ZXDB SLC7A3 TCEAL8 NKRF SMARCA1 TRO AMER1 HUWE1 DKC1 GRIPAP1 MID1IP1 IDH3G NUDT10 TIMM17B PIM2 CUL4B APEX2 RPL39 MED12 ATP6AP2 DLG3 TCEAL7 USP27X VMA21 PDZD4 ITM2A SAT1 SPIN4 CETN2 RPL10 GDI1 HCCS RTL8A ARMCX5 XIAP RTL8C LAS1L USP51 ZNF711 HCFC1 RNF113A

Column: mmc6.xlsx-XChromosome-Unnamed_30
Caption: 1, indicating that primed hPSCs harbor an upregulated active X chromosome (Figure 4A and **Table S5**)  Table S5. RPKM of X-Linked and Autosomal Genes Used for X:A Ratio Analysis, Related to Figure 4
Genes (220): ZBTB33 RPL36A KCND1 TAFAZZIN ZXDB GPKOW RAP2C TSR2 TAF9B GLA AMER1 SOX3 LPAR4 SPIN2B ZMYM3 NKAP HDAC6 ARMCX6 ERCC6L SMIM10L2A TCEAL9 CCNQ ELK1 NDUFA1 PLP1 CSTF2 BEX3 IRAK1 PNMA3 WDR13 HUWE1 BRCC3 NKRF ATP6AP2 NUDT10 MMGT1 ARHGAP4 IDH3G PGRMC1 LAMP2 ATP6AP1 PNMA6A MAGED2 SOWAHD SLC6A8 PRDX4 GPC4 TIMM17B MCTS1 PBDC1 C1GALT1C1 MAGT1 MAGEE1 USP27X SMARCA1 HNRNPH2 TIMP1 STEEP1 GNG5B APEX2 OGT GRPR RTL8B ARMCX2 TMSB4X GDI1 TFE3 DKC1 FAM199X PORCN BCAP31 ITM2A COX7B TSPAN6 LAS1L TIMM8A PDHA1 DYNLT3 PDZD4 SLC35A2 MAGEH1 BCOR THOC2 RPL39 TCEAL5 IGBP1 LDOC1 ZDHHC9 EMD RPL10 MSN NONO WDR45 IRS4 SLC25A5 CETN2 POU3F4 TSPYL2 HCCS SSR4 TCEAL4 GSPT2 SYP ARMCX5 SMIM10 MAP7D3 ZNF711 YIPF6 NDUFB11 SLC38A5 OTUD5 PQBP1 PABIR2 HMGB3 MAGED1 KCNE5 PRPS1 SPIN4 AIFM1 UXT EBP HSD17B10 PRAF2 LAGE3 UBQLN2 NAP1L2 SUV39H1 CAPN6 PLS3 BEX2 FLNA RLIM UBE2A RTL8C DCAF12L1 FAM50A GPRASP2 RBMX2 FTSJ1 G6PD SAT1 OCRL NALF2 HEPH ZNF449 TCEAL8 RNF113A PHF6 ALG13 ZIC3 XIAP NUDT11 PJA1 ARMCX3 SLC7A3 NAA10 SNX12 FOXO4 PSMD10 RBBP7 UBL4A EOLA2 USP51 SH3BGRL PIM2 PDZD11 HCFC1 GNL3L PLP2 USP11 SLC10A3 ARAF GPRASP1 GABRQ RAB39B UPF3B GDPD2 FMR1 L1CAM NSDHL MID1IP1 NLGN3 MAGEB17 RBM10 ARMCX1 SMIM10L2B TMEM47 TRO PIGA FHL1 HTATSF1 BEX1 GRIPAP1 RBMX CCDC120 PLXNA3 SMS HPRT1 FUNDC2 CUL4B PRPS2 NXT2 VMA21 TCEAL1 UTP14A TMSB15A ACOT9 DLG3 BEX4 FAM3A MED12 STK26 RBM3 CRIPTO3 HAPSTR2 RTL8A MORF4L2 VBP1 TCEAL7 PGK1

Column: mmc6.xlsx-XChromosome-Unnamed_31
Caption: 1, indicating that primed hPSCs harbor an upregulated active X chromosome (Figure 4A and **Table S5**)  Table S5. RPKM of X-Linked and Autosomal Genes Used for X:A Ratio Analysis, Related to Figure 4
Genes (218): ARMCX1 SLC38A5 SAT1 TCEAL9 AIFM1 TIMM17B NKRF PSMD10 GRIPAP1 GSPT2 ARHGAP4 UBL4A OTUD5 PRPS1 RPL36A MAGEE1 PLS3 PORCN MED12 AMER1 FOXO4 RBM3 TCEAL4 USP11 PQBP1 RBMX2 RPL39 UBQLN2 POU3F4 MCTS1 UBE2A SPIN2B PNMA6A WDR13 MSN G6PD GDPD2 NUDT11 C1GALT1C1 YIPF6 RPL10 IGBP1 EBP NUDT10 UTP14A PLP1 PLP2 PRPS2 GNG5B FUNDC2 OCRL PNMA3 NSDHL SLC25A5 NDUFA1 GLA ZBTB33 MAGED1 NAP1L2 PRDX4 RLIM STEEP1 NXT2 TAF9B RAB39B RNF113A OGT MAGT1 NDUFB11 KCND1 ATP6AP2 PDHA1 USP27X MAGEB17 PIM2 TMSB15A SMS DKC1 NKAP RAP2C TSPAN6 NONO BEX2 PDZD11 IRS4 SLC6A8 SMIM10 CSTF2 DYNLT3 LDOC1 TMEM47 RTL8C FHL1 PBDC1 ATP6AP1 RBMX TSR2 ACOT9 RBBP7 CCDC120 ARMCX2 ZNF449 FAM3A CETN2 NALF2 ARMCX6 SOWAHD RTL8B HTATSF1 TIMP1 TIMM8A SLC10A3 ERCC6L MID1IP1 SLC7A3 HNRNPH2 UPF3B HDAC6 ARMCX5 CUL4B BEX4 ZDHHC9 BCAP31 FAM199X SMARCA1 SH3BGRL HCFC1 VMA21 SUV39H1 TFE3 PIGA ARMCX3 PDZD4 IRAK1 HMGB3 WDR45 PLXNA3 COX7B USP51 NAA10 ZIC3 TCEAL1 NLGN3 ALG13 ITM2A FTSJ1 HEPH TSPYL2 PABIR2 TCEAL8 LPAR4 MAGED2 MORF4L2 PHF6 FLNA DCAF12L1 THOC2 HCCS BEX1 FMR1 MAGEH1 MMGT1 FAM50A SPIN4 RTL8A KCNE5 BCOR ELK1 VBP1 TRO TCEAL7 L1CAM MAP7D3 GABRQ XIAP LAMP2 GRPR SLC35A2 BEX3 GPRASP1 DLG3 GNL3L CCNQ SSR4 HSD17B10 SOX3 ZXDB IDH3G SYP BRCC3 SMIM10L2A APEX2 TCEAL5 RBM10 CRIPTO3 PJA1 PGK1 LAS1L CAPN6 UXT PRAF2 ZNF711 TMSB4X GPKOW EOLA2 SMIM10L2B GPRASP2 EMD GDI1 ARAF SNX12 PGRMC1 HUWE1 LAGE3 ZMYM3 HPRT1 STK26 GPC4

Column: mmc6.xlsx-XChromosome-Unnamed_33
Caption: 1, indicating that primed hPSCs harbor an upregulated active X chromosome (Figure 4A and **Table S5**)  Table S5. RPKM of X-Linked and Autosomal Genes Used for X:A Ratio Analysis, Related to Figure 4
Genes (213): VMA21 RPL39 RBMX2 SMIM10L2A VBP1 PGK1 GABRQ HCCS LAMP2 RPL10 GSPT2 FHL1 IRS4 BEX2 ZNF449 L1CAM TCEAL8 TIMM17B RTL8B PGRMC1 CCDC120 SLC6A8 PLXNA3 TCEAL9 CRIPTO3 MAGEB17 BCAP31 PHF6 G6PD PLP1 HNRNPH2 HUWE1 HPRT1 FAM50A MID1IP1 TMSB15A NUDT10 MAP7D3 LDOC1 NSDHL C1GALT1C1 TIMM8A APEX2 HDAC6 TIMP1 PBDC1 IGBP1 STEEP1 SLC7A3 NXT2 EMD DKC1 GDI1 TCEAL4 SLC35A2 PQBP1 BEX4 ARMCX5 ZMYM3 RTL8A ARMCX3 ATP6AP1 BEX1 SEPTIN6 ZXDB ITM2A AIFM1 EBP ARHGAP4 PRAF2 UPF3B ELK1 PABIR2 NONO LAS1L BEX5 TAF9B ARMCX6 RAB39B UBQLN2 MMGT1 KCND1 HTATSF1 SMS FAM199X TSR2 OCRL RLIM BGN UTP14A ARMCX1 CUL4B TSPAN6 ATP6AP2 GNL3L TSPYL2 USP27X WDR13 EFNB1 LAGE3 MCTS1 SLC10A3 IDH3G GPKOW TCEAL7 NKRF HCFC1 MAGEE1 PGAM4 PORCN UBL4A PJA1 ZDHHC9 ARAF GPRASP2 EOLA2 PLS3 ARMCX2 SAT1 ZIC3 DLG3 GPRASP1 BEX3 FAM3A MAGED2 TRO RTL5 RBMX SOX3 PDHA1 PDZD4 PSMD10 SUV39H1 OTUD5 WDR45 GLUD2 CETN2 RNF113A COX7B FLNA SSR4 TMSB4X GNG5B SMIM10 MOSPD1 KCNE5 RAP2C NDUFA1 SLC38A5 TAFAZZIN MAGT1 MED12 MSN SOWAHD CCDC22 PNMA3 PRICKLE3 RBM10 IRAK1 CSTF2 MORF4L2 MAGED1 NAP1L2 FUNDC2 CCNQ AMER1 NAA10 ERCC6L ACOT9 UXT SMARCA1 RPL36A UBE2A FOXO4 ZBTB33 DUSP9 PLP2 NKAP HMGB3 RBBP7 TCEAL1 USP51 NUDT11 PRDX4 TFE3 PIM2 PDZD11 AGTR2 SMIM10L2B RBM3 SLC25A5 HAPSTR2 USP11 GRIPAP1 OGT PRPS1 SPIN4 NDUFB11 FGD1 RTL8C STK26 MPP1 SNX12 HSD17B10 MAGEH1 TMEM47 ZNF185 GPC4 GLA PRPS2 YIPF6 TCEAL5 FTSJ1

Column: mmc6.xlsx-XChromosome-Unnamed_34
Caption: 1, indicating that primed hPSCs harbor an upregulated active X chromosome (Figure 4A and **Table S5**)  Table S5. RPKM of X-Linked and Autosomal Genes Used for X:A Ratio Analysis, Related to Figure 4
Genes (211): TSR2 DLG3 SMIM10L2A RPL10 ATP6AP1 UTP14A HCFC1 MID1IP1 NKAP FAM3A USP11 MSN BEX2 OGT RTL5 ZMYM3 TCEAL4 NAA10 GDI1 NXT2 ZXDB HSD17B10 BEX1 PRPS1 NDUFB11 SLC38A5 PIM2 UXT USP27X G6PD PDZD4 UBE2A MCTS1 OCRL ARMCX5 GNG5B VMA21 EOLA2 SLC10A3 MAGEB17 BEX5 PRAF2 UPF3B RBBP7 SOWAHD RAP2C PGK1 CCNQ GLUD2 IDH3G RBMX TIMM17B FAM50A HTATSF1 AGTR2 SMIM10 PABIR2 FHL1 TRO PQBP1 ZNF185 KCND1 AMER1 PNMA3 ATP6AP2 HPRT1 PRPS2 SUV39H1 KCNE5 SNX12 SMS TCEAL8 PBDC1 HUWE1 L1CAM MAP7D3 TSPYL2 STK26 PHF6 BGN PORCN FUNDC2 SAT1 FAM199X ARMCX3 ERCC6L AIFM1 RBM3 SLC6A8 CCDC120 MMGT1 GPRASP2 ZNF449 PLS3 PLP2 LAS1L RTL8C TIMP1 BCAP31 ARMCX2 IRS4 FLNA NDUFA1 C1GALT1C1 RBM10 COX7B RBMX2 MAGEE1 IRAK1 IGBP1 ARMCX6 PGAM4 GABRQ FGD1 EBP BEX3 ACOT9 SMIM10L2B TCEAL7 GPKOW ARMCX1 PRICKLE3 DKC1 NKRF NONO WDR13 RAB39B NUDT11 CRIPTO3 PJA1 PSMD10 LAGE3 MORF4L2 CUL4B EMD SLC7A3 NUDT10 RTL8B HNRNPH2 LDOC1 RPL36A MOSPD1 TCEAL5 PGRMC1 SPIN4 RLIM RPL39 TMSB4X RNF113A SMARCA1 FTSJ1 TMEM47 MAGED1 PLP1 UBQLN2 CSTF2 GNL3L CETN2 ELK1 MPP1 GPC4 GRIPAP1 SEPTIN6 ITM2A GLA TCEAL9 PRDX4 HCCS USP51 MED12 HDAC6 GPRASP1 TFE3 LAMP2 FOXO4 HMGB3 RTL8A ARAF TAF9B YIPF6 CCDC22 ZBTB33 BEX4 WDR45 VBP1 SLC25A5 MAGT1 STEEP1 NSDHL MAGED2 NAP1L2 ZDHHC9 SLC35A2 TCEAL1 SSR4 GSPT2 ARHGAP4 SOX3 PDHA1 ZIC3 TIMM8A APEX2 EFNB1 MAGEH1 PDZD11 PLXNA3 TMSB15A UBL4A TSPAN6 OTUD5 DUSP9
